Paper: PMC6151182
Gene lists read by software from the paper's tables and supplementary files (Rummagene). Names were converted to human gene symbols, whatever the organism studied; row order is not kept.

Column: v1.xml-Table_5-Unnamed_0
Genes (6): IL10, IL17A, IL4, IL5, IL6, TNF
